Paper: PMC8994374
Source: Rummagene, which extracts columns of genes from supplementary tables. Genes are given as human symbols even where the study used another organism, and not in the table's order.

Column: 12967_2022_3363_MOESM1_ESM.docx-1-Gene_name
Caption: valve stenosis. As controls, normal serum were obtained from 30 healthy people (Additional file **1**)  Additional file 1: Table S1. Basic characteristics of control individuals and patients with CAVD. Table S2. The sequence of primers for Qpcr. Table S3. The information of antibodies used for western blot, immunohistochemistry, and Immunofluorescence. Figure S1. Phenotype identification of primary porcine aortic valve interstitial cells. Representative images of immunofluorescence staining of CD31, α-SMA and Vimentin in porcine aortic valve interstitial cells. Scale bar=50 μm. Figure S2. Identification of absorbed NE in porcine aortic valve interstitial cells. pVICs were treated with NE (1 µg/ml) for 4 h. Immunofluorescence staining was used to detect the Intracellular NE fluorescence intensity. Scale bar=25 μm
Genes (5): RUNX2, SPP1, GAPDH, IL6, GRN
